Paper: PMC6180280
Gene lists read by software from the paper's tables and supplementary files (Rummagene). Names were converted to human gene symbols, whatever the organism studied; row order is not kept.

Column: Table_1.xlsx-Adult_TB_Specific_Genes-Unnamed_1
Caption: Supplementary Table **S1**  Click here for additional data file
Genes (60): IL11RA PASK EBF1 CD19 EOMES SAMD3 RUNX3 TARP FCRL3 LY9 SPIB LDHB BLK NIBAN3 CD2 EVL CXCR3 WDR54 FCRL2 KLRB1 BANK1 OCIAD2 KLRG1 FGFBP2 ADGRG1 CDC25B SKAP1 NSG1 SH2D1A IL2RB GNLY CD8A DYRK2 S1PR1 PLEKHF1 RASGRP1 MAP4K1 PLEKHA1 GPR68 SYTL2 ZNF831 DENND11 ITM2A TGFBR3 MS4A1 ETS1 ITK ITPR3 MATK ZNF683 PRKCH CD3D IL32 TRAF5 ATP8B2 SLC38A1 CA5B S1PR5 ZAP70 GOLGA8B

Column: Table_1.xlsx-Adult_TB_Specific_Genes-Unnamed_6
Caption: Supplementary Table **S1**  Click here for additional data file
Genes (98): TRIM6 RAB20 ASPHD2 CEACAM3 FFAR2 GBP2 DSE TNFSF10 LAP3 CLEC12A SOCS1 GNG10 SCO2 WARS1 DUSP3 STX11 ATF3 PDCD1LG2 H2BC12 TRIM22 GCH1 CNIH4 TIFA DDIAS TLR8 CISD2 SUCNR1 UBE2L6 IFI35 RHBDF2 ETV7 PARP14 ISG15 CTNNAL1 IFITM1 PML SOD2 IGF2BP3 TMEM140 SCARF1 GBP4 MTHFD2 IRF7 TNFSF13B RAB24 TPST1 P2RY14 CXCL10 TAP1 HERC5 LPCAT2 IL1B MARCO C2 GASK1B HSPA6 TREML1 TYMP GALNT14 FBXO6 FAM20A SLC6A12 CMTM5 DYNLT1 MSRB2 XAF1 RPS4Y1 S100A9 KCNJ2 GADD45G OAS1 ROPN1L OSM ASPRV1 STAT1 EIF1AY APOL2 DHRS12 FLVCR2 BCL6 ABCA1 SNX20 TRIM25 GFUS ST3GAL4 SMCO4 VPS9D1 C1QA HK3 SECTM1 GADD45B HCAR3 DRAM1 NOD2 RTP4 PLAUR TMEM121B VAMP5

Column: Table_1.xlsx-Childhood_TB_Specific_Genes-Unnamed_1
Caption: Supplementary Table **S1**  Click here for additional data file
Genes (81): ATP6V0E2 CLC PTGDR2 ADAM23 PYROXD2 RPL13A ADORA3 RPS26 ACKR3 NT5E CCR3 RPL22 CARMIL2 RPS18 RPL10A KLF12 CRIP2 SBK1 OLIG1 SPNS3 HTR3A RPS23 MFGE8 SLC29A1 IL23A BEX4 NOG LBH EPHX2 CDKN1C SLC16A10 AGMAT EIF4B VPREB1 HRK ICOS CD40LG LDLRAP1 SLC7A6 VEGFB OLIG2 SCGB3A1 SIGLEC8 RPL4 FHIT HBZ NBL1 CACNG6 EEF1G HLA-DQB1 RPL13 CLMB PRSS33 PTPRCAP CD248 MARCKSL1 DHRS3 BCAS4 AXIN2 RPS6KA2 MAL FMNL3 MAN1C1 MEGF6 EDAR CD28 CCL23 FLT3LG MYOM2 PDE9A CD7 FCER1A CMTM8 DGCR6 HLA-DOB FCER2 TBC1D10C GIMAP5 RPS5 EIF3F FBLN2

Column: Table_1.xlsx-Childhood_TB_Specific_Genes-Unnamed_6
Caption: Supplementary Table **S1**  Click here for additional data file
Genes (108): CAPZA1 IL1RN DDX60 SLC1A5 HSPA1A GPR141 PDLIM7 F5 TMT1B TMOD1 ANKRD34B KIF1B NBN STOM MPO F11R TLCD4 PROK2 RHCE SPATS2L IGF2BP2 NSUN7 SLC2A14 MTARC1 MT2A CYP4F3 SLC14A1 H2AJ SNX10 CMBL KLHL2 SMOX CTSG ALPK1 ANK1 PSG9 TMEM158 CHMP5 KCTD14 S100P OLR1 GCA RRAGD AHSP PLEK2 BASP1 NCF1 ESAM GPR42 NPL COL17A1 DNAJC25-GNG10 SLC6A9 SLC7A5 H2BC5 CA2 STK3 ITGAM RHD ARHGEF12 GP6 TMEM119 IL27 CPEB4 CKAP4 OTOF LILRA6 TRIM58 CLEC5A MAOA RIOK3 IL1R2 GRINA FPR2 ACSL4 MANSC1 GYPB HBD CD164 PSG3 EIF2AK2 SLC22A15 PRUNE2 FKBP5 SAMSN1 PLXNC1 CCR1 TMCC2 B4GALT5 OSBP2 STEAP4 MXI1 CLEC1B MAP3K20 NFIL3 AKAP19 FCER1G ADGRG3 EVI2A RHAG TLR1 PNKD H1-2 GYPE RETN HLA-G SELENBP1 TGM2

Column: Table_1.xlsx-Common_Genes-Unnamed_1
Caption: Supplementary Table **S1**  Click here for additional data file
Genes (199): MS4A4A VPREB3 SPOCK2 LTF RSAD2 CLEC4E CEACAM6 FRMD3 CD5 MYL9 SIAH2 AIM2 C12orf57 LIMK2 EEIG1 DEFA4 AQP9 CASP5 BPGM YOD1 TCN2 CD36 PROS1 MMP8 LRRK2 DEFA1 KCNJ15 SLPI CYSTM1 MAPK14 H4C8 GRAP IL18R1 CACNA2D3 IFIT3 DHRS9 UBASH3A HPSE TNFAIP6 CCR7 IFITM3 PYGL CRISPLD2 TCF7 CA1 APOBEC3A ITGA2B SERPING1 ASGR2 APOL6 ZNF438 MCEMP1 TLR5 FCMR TIMM10 LCN2 GPR84 BATF2 CD96 S100A12 GBP5 NAIP CD79A LIN7A CCRL2 AQP10 H2BC21 CD27 XK C1QB BACH2 GPR183 LHFPL2 IFIH1 OASL CREB5 ACSL1 NLRC4 ABLIM1 CXCR5 ARG1 KREMEN1 LEF1 CYP1B1 IL18RAP SELP SLC22A4 PIK3IP1 LILRA5 H2AC18 PARP9 STMN3 PVRIG SIGLEC5 SIPA1L2 CACNA1E C1QC GBP1 TCL1A QPCT FAS ITGB3 WDFY3 SOCS3 ID3 LRG1 CARD16 IRAK3 ELANE GYG1 PLSCR1 CASP1 ANXA3 CAMP FOLR3 DSC2 IFI27 FCGBP MMP9 HP BCL11B VNN1 OPLAH IFI44L MYOF GK CD79B SQOR BST1 GZMK BMX LMNB1 GBP6 CREG1 CD6 FCRLA IL7R PIK3AP1 S100A8 IFI44 OAS3 CR1 SMARCD3 ZDHHC19 MILR1 MCTP2 EPSTI1 IFIT2 SAMD9L P2RY10 CEACAM8 NELL2 H2AC21 TLR2 CLEC4D PSTPIP2 EPHA4 CA4 MCTP1 ANKRD22 MGAM DEFA3 IFIT1 TESPA1 OLFM4 CEACAM1 CD274 TCN1 ANKRD9 DDX60L LY96 OSBPL10 DYSF BPI LRRN3 CD177 ADM SORT1 CHPT1 CD247 TSHZ3 NAMPT HCAR2 RAP1GAP TDRD9 JAK2 H2AC20 KLHDC8B SLC26A8 TMEM204 H3C4 ALPL TNFRSF25 NCR3 CALHM6 KLHL3 PGLYRP1 ACTA2 ADCY3
